Paper: PMC6294057
Gene lists read by software from the paper's tables and supplementary files (Rummagene). Names were converted to human gene symbols, whatever the organism studied; row order is not kept.

Column: ott-11-8987.nxml--Test_items
Caption: and TP53 genes. Only exon 12 in the APC gene had a deletion mutation (**Table 3**)  Hereditary colorectal cancer gene detectionHereditary colorectal cancer gene detectionAXIN2EPCAMMLH1MLH3MSH2MSH6MUTYHPMS1PMS2SKT11PTENSMAD4BMPR1ATP53
Genes (13): AXIN2, BMPR1A, EPCAM, MLH1, MLH3, MSH2, MSH6, MUTYH, PMS1, PMS2, PTEN, SMAD4, TP53
